Paper: PMC13617915
Gene lists read by software from the paper's tables and supplementary files (Rummagene). Names were converted to human gene symbols, whatever the organism studied; row order is not kept.

Column: 13073_2026_1701_MOESM1_ESM.xlsx-Table_S2-Unnamed_6
Genes (328): LRP2 TNS2 MED13L TANC2 CACNA1H SLC6A8 KAT2B EHMT1 SON IQGAP3 SYNE1 SHOX EIF3G RAI1 MSANTD2 LAMA1 NR4A2 DYRK1A MEGF11 G3BP2 TRRAP DPP6 MAP4K1 CNTNAP4 CHD1 DAPP1 EPHB1 EPHA1 USP30 MBD5 CEP135 POGZ ANKRD11 ETFB MYO5C ATP1A1 ABCA13 DCC KCNC1 DPYSL3 NFE2L3 NBEA CPZ FOXP1 UBE3C PHF7 SH3RF3 UNC80 TBCK CACNA2D1 DOCK4 DIP2A ILF2 TBR1 SRGAP3 PPP5C ABL2 DLX3 LAMB1 SCN4A UIMC1 SLC22A9 EBF3 SRSF11 NTNG1 ADCY5 KDM2B PRR12 UBN2 CHD3 CCT4 RIMS2 USH2A PTPN11 UBE3A DNAH10 NUP133 PHF3 TCF7L2 PDK2 MYH9 CSMD1 CNTN6 DPYSL2 PCDH15 RELN TSPAN4 CSDE1 GNAS LEMD3 FCRL6 PLXNB1 CMPK2 MECP2 CACNA1E CASKIN1 LMTK3 MIB1 CCDC88C COL28A1 PCDHA13 PRKCA ZFYVE26 GRM7 DLGAP2 ARID1B FAT1 RAPGEF4 CACNA2D3 SPEN SPTBN1 SETD2 CREBBP MINK1 DYNC1H1 PHRF1 KMT2E CDC42BPB ZMYND11 MAPK8IP1 CAMK2A SCN3A FBN1 NAV2 PLEKHA8 PAFAH1B2 KIAA0232 FABP4 AHNAK RBM27 PIK3CA RANBP17 ARX RORB DHX9 GRIN2B WAC BCORL1 SLCO1B3 SLC6A1 TM4SF19 TBCEL CACNA1D HNRNPD KMT2C NR3C2 CUX2 CACNA1A TBL1XR1 SCN2A PLCD4 SLITRK5 BAIAP2L1 CTCF GABRB3 TAOK1 RAB43 RAB2A CNOT3 PHIP TERF2 LRP1 HDLBP DST KCNJ15 TNPO3 SCN1A ANK3 ATP2B2 CNOT1 SMAD4 KMT5B ADNP ANK2 KDM2A BIRC6 NSD1 RFX7 TTN NCOR1 KANSL1 SACS ZMYND8 SRRM2 NR2F1 METTL26 ZC3H11A ITPR1 CHD8 PYHIN1 KIF14 SHANK2 KDM6B PAX5 SMG6 ATP10A RPS6KA3 HACE1 DMPK MYCBP2 MYO9B WDFY3 ASPM CDH10 SSRP1 NCOA1 TRAPPC9 HCN1 USP9X MSL2 KANK1 SYNCRIP AKAP9 SIN3B NINL CASZ1 PRKDC NFIA GRK4 SIN3A SRPRA MFRP SCP2 SCAF1 AGAP1 CHD7 TOP3B PPP2R5D PCM1 MCM6 CDH13 DNMT3A TAF6 RIMS1 AGAP2 GRIK5 CLASP1 NPFFR2 KDM5B NFIB CTTNBP2 WDFY4 UBAP2L TRPM6 DIP2C POLA2 PSMD12 P4HA2 CAT TRAF7 DLL1 DSCAM USP45 TMEM39B SGSM3 DOCK1 PSD3 LRFN2 NRXN1 TSC2 PPM1D PTEN MEMO1 PER2 TET3 ACHE NCKAP1 KNG1 PRKAR1B CGNL1 FBXO11 SETD5 GIGYF1 MED23 SPAST CTNNB1 TNRC6B TRPM1 PHF21A DMXL2 MLANA AGO1 CLIP2 SRCAP NUAK1 MYH10 KDM6A DVL3 WDR37 HNRNPR BAZ2B EP400 ARID2 HIVEP3 NOTCH1 MBD6 BTAF1 ASB14 CSNK2A1 GIGYF2 FGFR1 ICA1 IRF2BPL MYO1E MACF1 TRIO ELAVL3 RNF25 PNPLA7 TBC1D31 PTK7 PHF2 SYNGAP1 KAT6A NF1 TECTA CHD2 HECW2 LZTR1 GLRA2 TLE3 SHANK1 TRIP12 KATNAL2 SLC25A39 CTNNA3 RNF38 CUL7

Column: 13073_2026_1701_MOESM1_ESM.xlsx-Table_S3-Unnamed_6
Genes (73): SRCAP KCNB1 PACS1 ARID1B NF1 TRIP12 DPYD TNPO3 ANKRD11 TCF20 POGZ ITSN1 CASK TSC2 ITGB3 SRSF1 KDM6B SATB2 AUTS2 SMARCC2 DDX3X PAPOLG SLC6A1 SHANK3 NFE2L3 CSMD1 DYNC1H1 DEAF1 PTEN LRP2 CHD2 CDK19 MED13L SPTBN1 AGO1 FRYL NRXN1 MYH10 LMTK3 PRKAR1B EBF3 DMPK RELN EMSY GRIN2A GRIN1 SYNGAP1 SCAF1 PSMD12 MECP2 DNMT3A GRIN2B APBB1 GPR37 ANK2 BRSK2 RAI1 MARK2 ADNP PCLO SCN2A EP300 CACNA1I KMT5B TAOK1 PPP2R5D WDFY3 KDM5B KMT2A PHIP CTCF DPP3 FOXP1

Column: 13073_2026_1701_MOESM1_ESM.xlsx-Table_S4-Table_S4_ClinGen_hearing-loss_candidate_genes; 13073_2026_1701_MOESM1_ESM.xlsx-Table_S4-Unnamed_1
Genes (148): PRPS1 WHRN CD164 COL11A2 MCM2 USH1G TIMM8A BSND GRXCR1 P2RX2 DNMT1 SLITRK6 DIAPH3 CEACAM16 TNC ADGRV1 GJB3 ILDR1 HARS2 ACTG1 MITF EDNRB CLPP FGF3 OSBPL2 CHD7 RDX SMPX COL4A5 SLC26A4 NARS2 COL4A6 OTOF BTD TECTA EDN3 ABHD12 GJB6 PAX3 KCNQ4 TCOF1 STRC HOMER2 BDP1 SNAI2 ATP6V1B1 MPZL2 KCNJ10 GRXCR2 COL9A2 TMTC2 MYO7A GSDME ROR1 TBC1D24 MYO3A SOX10 TMEM132E WFS1 TJP2 WBP2 FOXI1 HARS1 HGF MYO1F CABP2 GIPC3 PJVK TRIOBP EPS8 KARS1 MYH14 CCDC50 TUBB4B HSD17B4 CDC14A CRYM SLC17A8 LARS2 SLC26A5 COL9A3 MYO1C MSRB3 SYNE4 ALMS1 SERPINB6 MET DSPP AIFM1 S1PR2 GJA1 COCH POU3F4 MARVELD2 SIX1 OTOGL EYA1 USH2A PCDH15 CDH23 LOXHD1 TSPEAR CISD2 BCS1L OTOG SLC44A4 DIAPH1 RIPOR2 CEP78 SLC52A2 CLDN14 TMPRSS3 TMIE TMC1 ESRRB SLC52A3 OTOA TPRN SIX5 MYO6 GPSM2 MYO15A EPS8L2 CLRN1 MYO1A USH1C KITLG CIB2 ADCY1 AFG2B GRHL2 LHFPL5 ELMOD3 DMXL2 PDZD7 EYA4 POU4F3 CEMIP DCDC2 ESPN PTPRQ DIABLO MYH9 GATA3 CACNA1D GJB2 KCNQ1 LRTOMT

Column: 13073_2026_1701_MOESM1_ESM.xlsx-Table_S5-Unnamed_8
Genes (419): CMPK2 RRM1 SMARCB1 TCOF1 VCP ERCC8 ATP13A2 NFU1 MAPK8IP3 CRELD1 SNUPN SP7 INSR SERAC1 CNTNAP2 PYGL ADGRG1 NUP54 ICOSLG NKX6-2 TJP2 CD28 NAA80 MRPL39 EXTL3 MYCN GSN COQ4 BRAF ERF EIF4A2 TAMM41 LZTR1 UMOD ACBD6 SPG7 DBT ARMC12 GLRA1 NIPBL COL6A1 STK11 SALL1 FERMT3 POLR1D TGFBR2 SV2A WBP4 ZIC3 KRAS PI4K2A GALC PRPF3 MPV17 CAPRIN1 RGS9 CLCN1 PLCB4 SMAD3 CEP295 MUSK IKZF1 FGD1 RNF31 ADAMTSL2 POGZ SPTA1 NHS MCTS1 OTUD6B MITF ZIC2 U2AF2 ASPM SETBP1 SC5D PAX3 SCARF2 ATP6V1E1 ATP6V0C ADA2 CORIN GLI3 PPP1R13L SNAP29 COMP HCN4 DOCK8 TGFB1 SLC45A2 PCDH19 ANKH COG3 RUNX2 NEK8 FLNB FTH1 PLAAT3 RPS19 RYR2 TBCK ZSWIM6 RETREG1 RTTN KCNQ1 GCSH COL5A2 COQ7 SCN5A SON SCAF4 ARHGEF18 PAX4 PRF1 PTPN11 RAB34 MYOT HMGCR MRAS HMGCS2 FOSL2 TGFB3 DHX9 CAPN1 TECRL GNB1 TUBB2B SAMD7 SMARCC2 SLC6A8 GABBR1 PARK7 WNK1 BCKDK PSMB9 TSPOAP1 NOTCH2 TMEM260 PMP22 TP53RK BBS2 TRAF7 DEPDC5 SOD1 COL2A1 LIPT2 CCNQ EPG5 CALM1 TBL1XR1 RERE SMAD2 CARD9 SLC4A11 PSMD12 COG8 DNM2 SPTAN1 TBK1 FBXO7 ACVR1 PIEZO2 IRF1 GTF2H5 ASAH1 ITPR1 WWOX ADAMTS10 NSUN6 SNX14 NPHS1 USB1 ADA SUOX CYP21A2 PSEN2 MFN2 GNAS ERI1 ADRA2A ARPC5 RGS9BP COL6A2 FGFR3 ST14 TAF4 FOXE1 FYB1 GCDH EZH1 SLC35C1 INPPL1 AXIN1 EFEMP1 HOXC13 GNAO1 POLD1 OTUD7A FBXL4 RET DOCK11 SPTSSA MEN1 ADAMTS15 THBS2 MAF CTSA FBLN5 PSMB10 PYCR1 LRRC23 TRPS1 CDH3 CHSY1 VRK1 MED23 TBX1 ESAM TRMT10C VMA12 SRSF1 NPC1 RAP1B PNPLA6 POT1 TYRP1 COL5A1 TAP2 FILIP1 TSC1 PPP2R1A CCIN BBS4 TANGO2 B2M PUM1 OFD1 SAMD9L TOMM7 COL6A3 KRT10 ERCC3 RFXANK TEFM CHST14 ARMC9 ISCA2 HNRNPC ZFX LYZ ASS1 MYH3 B3GALT6 PIGA NHLRC1 BBS5 SLC19A1 INTS11 CYLC1 ASCC3 EP300 KDM6A EFNB1 CHD8 SRPK3 SOCS1 AAGAB HNF1B FBN1 KCNH5 SLC4A10 SETD2 ZNF462 PANK2 ACTN1 ANTXR1 NT5C2 GALE POLR1A SNF8 NF1 CALM2 ZMYM3 GLUL DHCR24 DYRK1A MTOR APOA1 TGIF1 DBR1 ANKRD11 DVL1 GRHPR KMT2D FOXG1 BRD4 SCO2 MCOLN1 SHARPIN CYP27B1 SLC4A1 JAG1 RAP1GDS1 CLDN16 ATRX CAD CAV3 NCF2 CCDC146 LMX1B DLG5 FZD5 CFL2 HNRNPA2B1 KDM6B UBAP2L PPIB NPR2 VPS13A SMAD4 TSC2 LAMB2 CBLB CRX RPGRIP1 TINF2 CDK10 AEBP1 KIF5A GLB1 EHMT1 FBN2 GPSM2 ACP4 ALG9 SPATA22 CLXN ATP6V1A MPL APTX TMEM38B CHD7 TFAP2A MEIOB LITAF SNAPC4 FKBP10 BRPF1 WDR26 COL3A1 FANCI COL11A1 BCKDHB HMBS SPINT2 ACTB SATB2 RFXAP RFX5 HROB SPRED1 CSTF2 CASP2 AIRE NRAS KCNJ2 NAA60 MAX PRDM10 AMT FANCC CWC27 AGRN SLC32A1 LONP1 GIPC3 TGFBR1 LMNA LYN GNPTAB VPS13C MECR PLAA GAS2 PKHD1L1 CBS KRT9 POGLUT1 FBXO11 NLRP3 TGFB2 SF3B4 ACTA1 SEC61A1 SCN2A SLC9A3 DAW1 ROR2 WFS1 STXBP1 ABCA4 CTCF CAPNS1 FGFR2 PRPF31 NSUN2 DDX59 TPM3 DYM ABCB7 MANF MAP3K14 KDM5A TBX5 NBAS TMTC4 KCNT1 DRG1 POMGNT1
